Paper: PMC11059758
Gene lists read by software from the paper's tables and supplementary files (Rummagene). Names were converted to human gene symbols, whatever the organism studied; row order is not kept.

Column: 12920_2024_1864_MOESM1_ESM.xlsx-DEGs-Overlapping_differentially_expressed_genes_DEGs_of_intracranial_aneurysms_and_periodontitis
Genes (123): AADACL2 ABHD5 AKAP12 AKR1B10 ANKRD35 ATP10D BANK1 BBS7 BCL2L11 BIN2 C2orf76 CA12 CCL19 CCN1 CD177 CD19 CDK5R1 CFH CFHR2 CFL2 CLN8 COL14A1 COL15A1 COL4A2 COQ2 CTH CTSS CXCR4 CYSLTR1 DDIT4L DENND5B DGAT2 DYNLT2B EDEM2 ELF5 ELOVL2 ENPEP FAM110C FCER1A FCER1G FCRL5 FFAR2 FUT8 GDF15 GLRX GRAMD1A GRAMD1C HSPG2 IRF4 IRX4 ITGAX JAM2 JAML JCHAIN KCNA3 KIF21A KLHL21 LGR4 LIME1 MAN2B1 MAP3K9 MCTP1 MGP MUC4 MYH11 MYL9 MYO1G NEFM NIPSNAP3A NUP210 OGN OSGIN1 P2RY1 PAPLN PDCD7 PKHD1L1 PLAT PMEPA1 PPBP PTPN21 PTPN7 PXDN RAB26 RAMP2 RCAN3 RGS1 RGS3 RIMS3 RIPOR3 RNASE7 ROBO2 RPN2 RRBP1 RRP15 SDR9C7 SEC14L1 SEMA6D SERPINH1 SERPINI1 SH2D3C SIT1 SLC15A1 SLC2A13 SLC2A3 SLC39A14 SLK SPAG16 ST6GAL1 STK39 SULF1 TBC1D1 TCEA3 TET3 TFAP2C TFPI TIPE3 TLCD3A TLCD4 TLR9 TXNDC11 UGT2B17 UTP15 VAV1
